Gene lists read by software from the paper's tables and supplementary files (Rummagene). Names were converted to human gene symbols, whatever the organism studied; row order is not kept.

Genes (94): CD180 CSF2RA PVR F11R TLR9 IL2RG IGF1R CD38 MSR1 INSR CD63 IL4R TFRC ITGB2 SIRPB1 PTPRJ CCR2 SELPLG IL1R2 SIGLEC5 ITGAV PLAUR CD84 IFITM1 CD177 CD9 CD28 ICOSLG THY1 ABCB1 ALCAM CCR1 CD72 CD68 PLXNC1 SEMA4D PECAM1 CSF2RB CD80 CD34 HMMR ITGA2B ENTPD1 CDH1 CCR5 TLR8 CD14 TLR2 KIT ICAM2 ANPEP CD81 EVI2B CSF1R BST1 LAMP2 CXCR4 C5AR1 CD69 MRC1 FLT3 FCGR1A ITGA6 NRP1 TNFRSF1B IFNGR1 SPN ITGA1 ICAM1 CD37 CD274 LAIR1 ITGB1 ITGB3 BSG LY9 IL3RA CD244 LAMP1 CD44 NT5E ENPP3 CD47 ATP1B3 SELL CD74 GYPC ADAM8 ITGA5 TLR4 CD93 CD82 BST2 CD48
Column: mmc1.xlsx-MDSC_full_proteome-CD_protein
Caption: Table S1

Genes (55): ABCB1 ANPEP IGF1R MSR1 EVI2B CD74 CD28 PLAUR CD80 CD48 HMMR CD177 CD34 ICAM2 ENPP3 CD72 PECAM1 CD180 TFRC C5AR1 FCGR1A TLR4 IFNGR1 SIRPB1 GYPC IL1R2 ALCAM CSF1R ICOSLG CDH1 IL2RG ENTPD1 ITGB3 FLT3 CCR1 TLR2 ITGA2B CD9 MRC1 CCR5 THY1 BSG NT5E SIGLEC5 ITGB2 KIT CD38 CSF2RA CXCR4 CD274 ITGA1 SEMA4D BST1 CD68 ITGA6
Column: mmc1.xlsx-CD_proteins-CD
Caption: Table S1

Paper: PMC10518717
